Paper: PMC9986671 (part 56 of 57)
Source: Rummagene, which extracts columns of genes from supplementary tables. Genes are given as human symbols even where the study used another organism, and not in the table's order.

Column: 41598_2023_30892_MOESM3_ESM.xlsx-GSE140829-Unnamed_225
Caption: infection (Fig. 1a and Supplementary 1). Pathway Analysis of upregulated genes showed AGE-RAGE and p5**3**  Supplementary Information 3
Genes (17): AAAS ARID4B BASP1 BCKDHB CGGBP1 ERP44 HMGCL NDRG1 NDUFB5 RBBP4 RBSN RGS14 RPL28 TRAM1 ZNF646 ZNF800 ZNRD2

Column: 41598_2023_30892_MOESM3_ESM.xlsx-GSE140829-Unnamed_226
Caption: infection (Fig. 1a and Supplementary 1). Pathway Analysis of upregulated genes showed AGE-RAGE and p5**3**  Supplementary Information 3
Genes (18): AURKA BEST1 CLN3 DOLK HSD17B10 HSPH1 KIF1B MAN2A2 MRPS18C NT5DC1 PPP1R12C PRMT5 RFX1 RPL41 SH3KBP1 TMEM50B TOMM20 ZNF277

Column: 41598_2023_30892_MOESM3_ESM.xlsx-GSE140829-Unnamed_227
Caption: infection (Fig. 1a and Supplementary 1). Pathway Analysis of upregulated genes showed AGE-RAGE and p5**3**  Supplementary Information 3
Genes (15): BUB3 CAMLG CGRRF1 DPP8 FCHO1 IMPA1 NAGLU PDLIM7 RUNX1 SGF29 SLC25A11 SLC5A6 TAF6 TSC22D3 YWHAE

Column: 41598_2023_30892_MOESM3_ESM.xlsx-GSE140829-Unnamed_228
Caption: infection (Fig. 1a and Supplementary 1). Pathway Analysis of upregulated genes showed AGE-RAGE and p5**3**  Supplementary Information 3
Genes (17): AAAS ASAH1 ASB6 CLASP1 COBLL1 CS DGUOK GTF3C1 LRRC8B MIS12 PPHLN1 PRR7 RPL5 SDCBP STIM1 TFEB UQCRC1

Column: 41598_2023_30892_MOESM3_ESM.xlsx-GSE140829-Unnamed_229
Caption: infection (Fig. 1a and Supplementary 1). Pathway Analysis of upregulated genes showed AGE-RAGE and p5**3**  Supplementary Information 3
Genes (18): ARF3 ATP6V1H CGGBP1 DDX41 EIF4A1 EXOSC4 FMNL1 GLYR1 GTF3C5 H4C8 HSPH1 INPP5D MARK2 MLF2 RHOG RPL12 STMN3 ZNF174

Column: 41598_2023_30892_MOESM3_ESM.xlsx-GSE140829-Unnamed_230
Caption: infection (Fig. 1a and Supplementary 1). Pathway Analysis of upregulated genes showed AGE-RAGE and p5**3**  Supplementary Information 3
Genes (18): ABHD2 ALOX5AP ANKZF1 ARB2A ARHGAP26 BCL7B GLE1 H4C3 HNRNPH1 NDUFB5 NEMP1 PMM1 RHOA RPLP1 UNC13D VPS8 ZNF277 ZNFX1

Column: 41598_2023_30892_MOESM3_ESM.xlsx-GSE140829-Unnamed_231
Caption: infection (Fig. 1a and Supplementary 1). Pathway Analysis of upregulated genes showed AGE-RAGE and p5**3**  Supplementary Information 3
Genes (17): ABCD1 ABI1 ANKRD12 ASL AVL9 CDC42SE1 CLP1 DDX55 H2AC21 IL17RA KIF20B MIB2 PRMT7 RGS10 TBCA ZBTB45 ZDHHC24

Column: 41598_2023_30892_MOESM3_ESM.xlsx-GSE140829-Unnamed_232
Caption: infection (Fig. 1a and Supplementary 1). Pathway Analysis of upregulated genes showed AGE-RAGE and p5**3**  Supplementary Information 3
Genes (18): CHST14 CLN3 CMTM3 GBF1 H2AC20 KHDC4 MTMR3 PACS2 PPM1G RNF41 RPA2 RPL36 STK11IP TRIP11 TSEN34 TUBA1C ZBED5 ZNF548

Column: 41598_2023_30892_MOESM3_ESM.xlsx-GSE140829-Unnamed_233
Caption: infection (Fig. 1a and Supplementary 1). Pathway Analysis of upregulated genes showed AGE-RAGE and p5**3**  Supplementary Information 3
Genes (17): ALDOA GLYR1 GPR108 IFT38 INTS4 MEAF6 POLDIP3 POLM PRMT7 RAB11B ROPN1L SLC19A1 TMUB2 TOMM6 TUBA1C UPF2 ZNF623

Column: 41598_2023_30892_MOESM3_ESM.xlsx-GSE140829-Unnamed_234
Caption: infection (Fig. 1a and Supplementary 1). Pathway Analysis of upregulated genes showed AGE-RAGE and p5**3**  Supplementary Information 3
Genes (17): CAMLG CETN2 GLMN LSM1 LYPLA2 MYNN NEDD1 NUCKS1 PRPF31 REL RGS10 RHOQ RPL4 SEC24C TUBA1A VPS26B WTAP

Column: 41598_2023_30892_MOESM3_ESM.xlsx-GSE140829-Unnamed_235
Caption: infection (Fig. 1a and Supplementary 1). Pathway Analysis of upregulated genes showed AGE-RAGE and p5**3**  Supplementary Information 3
Genes (15): CUX1 CYP4F12 DUS1L EIF4A1 FBL HOXC6 KLHL18 LRRC46 LSM1 MRPL22 POP7 RAB3GAP1 RHOG RPL5 TECR

Column: 41598_2023_30892_MOESM3_ESM.xlsx-GSE140829-Unnamed_236
Caption: infection (Fig. 1a and Supplementary 1). Pathway Analysis of upregulated genes showed AGE-RAGE and p5**3**  Supplementary Information 3
Genes (15): ACD CHCHD7 CHERP CNOT3 KLHL12 MAP4K5 MIA3 NSUN5 OGFR RPL30 SIRT2 SLC4A1AP TMEM41A TOMM6 UCK2

Column: 41598_2023_30892_MOESM3_ESM.xlsx-GSE140829-Unnamed_237
Caption: infection (Fig. 1a and Supplementary 1). Pathway Analysis of upregulated genes showed AGE-RAGE and p5**3**  Supplementary Information 3
Genes (14): ADK ANKZF1 CNOT7 EFTUD2 NUCKS1 PIGS PSMA4 RANBP3 RAVER1 RPL32 SIRT7 SPTLC2 SUPT6H ZDHHC6

Column: 41598_2023_30892_MOESM3_ESM.xlsx-GSE140829-Unnamed_238
Caption: infection (Fig. 1a and Supplementary 1). Pathway Analysis of upregulated genes showed AGE-RAGE and p5**3**  Supplementary Information 3
Genes (16): ACBD3 ARID5A ATG5 CAMTA2 CTCF KIF1B RPL35 RYK SIRT2 SLC2A11 SUPT4H1 TADA3 TRIM8 TRPC4AP TUT1 ZNF513

Column: 41598_2023_30892_MOESM3_ESM.xlsx-GSE140829-Unnamed_239
Caption: infection (Fig. 1a and Supplementary 1). Pathway Analysis of upregulated genes showed AGE-RAGE and p5**3**  Supplementary Information 3
Genes (14): ACOT7 ARID4A ATP5ME DHFR2 DPM1 ELMO1 ITPK1 MRPL32 NDUFV3 PSMA4 RNF31 STK40 TIPARP WWP1

Column: 41598_2023_30892_MOESM3_ESM.xlsx-GSE140829-Unnamed_240
Caption: infection (Fig. 1a and Supplementary 1). Pathway Analysis of upregulated genes showed AGE-RAGE and p5**3**  Supplementary Information 3
Genes (15): ABCG1 ARID4B DOLK FLOT2 HTT LARS1 MIS12 MRPL42 PLCB3 PRPF6 RBBP4 RPL22 SNRPA1 SRP68 ZNF234

Column: 41598_2023_30892_MOESM3_ESM.xlsx-GSE140829-Unnamed_241
Caption: infection (Fig. 1a and Supplementary 1). Pathway Analysis of upregulated genes showed AGE-RAGE and p5**3**  Supplementary Information 3
Genes (14): CLK1 CTDP1 ELMO2 FASTK INTS5 MTMR14 POLDIP3 PRDX4 SERTAD1 STAP1 STYXL1 TMEM123 ZNF503 ZNFX1

Column: 41598_2023_30892_MOESM3_ESM.xlsx-GSE140829-Unnamed_242
Caption: infection (Fig. 1a and Supplementary 1). Pathway Analysis of upregulated genes showed AGE-RAGE and p5**3**  Supplementary Information 3
Genes (15): ABCF3 ABI1 AHNAK ARHGAP1 CCT7 INTS4 MAN2A2 MARK2 MARK3 MRPL55 PRKCSH RBBP4 RNASEK RNF26 SLC19A1

Column: 41598_2023_30892_MOESM3_ESM.xlsx-GSE140829-Unnamed_243
Caption: infection (Fig. 1a and Supplementary 1). Pathway Analysis of upregulated genes showed AGE-RAGE and p5**3**  Supplementary Information 3
Genes (15): ARHGAP25 CBX8 LYPLA2 MARK2 MED10 MMUT PNRC2 PPTC7 RPA2 RPL12 SERF2 SNRPB2 STYXL1 WTAP ZNRD2

Column: 41598_2023_30892_MOESM3_ESM.xlsx-GSE140829-Unnamed_244
Caption: infection (Fig. 1a and Supplementary 1). Pathway Analysis of upregulated genes showed AGE-RAGE and p5**3**  Supplementary Information 3
Genes (15): ABHD5 CLPTM1 CREB1 DBNL FHOD1 GORAB GPS1 JOSD2 LRRC46 MAN2B1 NR4A2 POLM RNF26 RPL41 TBCA

Column: 41598_2023_30892_MOESM3_ESM.xlsx-GSE140829-Unnamed_245
Caption: infection (Fig. 1a and Supplementary 1). Pathway Analysis of upregulated genes showed AGE-RAGE and p5**3**  Supplementary Information 3
Genes (16): ARHGAP26 CLPTM1 DIAPH1 FOS GORASP1 GTF2H5 LSM1 NAP1L1 PNRC2 PPFIA1 RECQL RPS27A SIRT2 ST13 USP32 ZNF780B

Column: 41598_2023_30892_MOESM3_ESM.xlsx-GSE140829-Unnamed_246
Caption: infection (Fig. 1a and Supplementary 1). Pathway Analysis of upregulated genes showed AGE-RAGE and p5**3**  Supplementary Information 3
Genes (15): ATG4B BTBD7 GORAB INO80 JMJD6 LIN37 MIS12 NKTR PACSIN2 PSMA4 RGS19 RPS27A SMAD7 TM9SF1 TMEM115

Column: 41598_2023_30892_MOESM3_ESM.xlsx-GSE140829-Unnamed_247
Caption: infection (Fig. 1a and Supplementary 1). Pathway Analysis of upregulated genes showed AGE-RAGE and p5**3**  Supplementary Information 3
Genes (14): ADK ANKIB1 EXOSC4 GOLGA1 MAFG NDUFV3 NFKBIB NOC4L RBM23 RGS14 SCYL1 TUT1 ZFPM1 ZNFX1

Column: 41598_2023_30892_MOESM3_ESM.xlsx-GSE140829-Unnamed_248
Caption: infection (Fig. 1a and Supplementary 1). Pathway Analysis of upregulated genes showed AGE-RAGE and p5**3**  Supplementary Information 3
Genes (14): CKAP4 CLSTN1 CRBN DCTN2 DGUOK JMJD6 LYPLAL1 MDH1 MTIF3 PTPN23 RBM27 SCAND1 TRIM8 USP32

Column: 41598_2023_30892_MOESM3_ESM.xlsx-GSE140829-Unnamed_249
Caption: infection (Fig. 1a and Supplementary 1). Pathway Analysis of upregulated genes showed AGE-RAGE and p5**3**  Supplementary Information 3
Genes (13): ANXA6 ATP5MC2 CCT7 NAGLU NRDC NUAK2 PFN1 PNKP RNF38 SERBP1 STRN3 TMEM59 YWHAB

Column: 41598_2023_30892_MOESM3_ESM.xlsx-GSE140829-Unnamed_250
Caption: infection (Fig. 1a and Supplementary 1). Pathway Analysis of upregulated genes showed AGE-RAGE and p5**3**  Supplementary Information 3
Genes (15): CNPY3 CTDP1 DBP DDX23 DGUOK HTT PRKCSH PSMC1 RPS8 RWDD1 SGTA SNRPB2 SS18L2 UBAP2 YIPF3

Column: 41598_2023_30892_MOESM3_ESM.xlsx-GSE140829-Unnamed_251
Caption: infection (Fig. 1a and Supplementary 1). Pathway Analysis of upregulated genes showed AGE-RAGE and p5**3**  Supplementary Information 3
Genes (14): ALOX5AP ATXN2L AURKA CLPTM1 CMTM3 DDX41 ERF FADD KDM6B MIB2 RNF24 RPL12 UBE2D3 ZNF697

Column: 41598_2023_30892_MOESM3_ESM.xlsx-GSE140829-Unnamed_252
Caption: infection (Fig. 1a and Supplementary 1). Pathway Analysis of upregulated genes showed AGE-RAGE and p5**3**  Supplementary Information 3
Genes (13): BCKDHB CORO7 FMNL1 FTO GOLGA1 MACROH2A1 RABAC1 RBM42 RPA2 RPS2 SH3GLB1 TTPAL VPS33B

Column: 41598_2023_30892_MOESM3_ESM.xlsx-GSE140829-Unnamed_253
Caption: infection (Fig. 1a and Supplementary 1). Pathway Analysis of upregulated genes showed AGE-RAGE and p5**3**  Supplementary Information 3
Genes (13): ARAP1 CD151 DPF2 H4C3 MMUT MUL1 R3HDM1 RGS10 SHC1 TM9SF1 TMEM59 TMUB2 VPS33B

Column: 41598_2023_30892_MOESM3_ESM.xlsx-GSE140829-Unnamed_254
Caption: infection (Fig. 1a and Supplementary 1). Pathway Analysis of upregulated genes showed AGE-RAGE and p5**3**  Supplementary Information 3
Genes (11): BRIX1 MRPS18C MVD NEDD1 PEF1 PRMT5 RPL5 SERBP1 SLC9A8 THRAP3 ZNFX1

Column: 41598_2023_30892_MOESM3_ESM.xlsx-GSE140829-Unnamed_255
Caption: infection (Fig. 1a and Supplementary 1). Pathway Analysis of upregulated genes showed AGE-RAGE and p5**3**  Supplementary Information 3
Genes (12): AKAP8L ANKRD10 CLP1 DPAGT1 H4C8 MYH9 NAGLU PRPF31 RBM23 THADA TTLL12 YY1

Column: 41598_2023_30892_MOESM3_ESM.xlsx-GSE140829-Unnamed_256
Caption: infection (Fig. 1a and Supplementary 1). Pathway Analysis of upregulated genes showed AGE-RAGE and p5**3**  Supplementary Information 3
Genes (13): ARID4A AURKA BANF1 BCL2L12 BUB3 GPR108 PFN1 PMPCB POLR1H PRMT5 RPS8 RTTN ZNF668

Column: 41598_2023_30892_MOESM3_ESM.xlsx-GSE140829-Unnamed_257
Caption: infection (Fig. 1a and Supplementary 1). Pathway Analysis of upregulated genes showed AGE-RAGE and p5**3**  Supplementary Information 3
Genes (13): ABCF2 ACOT9 ANAPC7 FADD GOT2 NUCKS1 PRMT7 RBM42 RPS6 SBNO2 YEATS2 ZGPAT ZNF408

Column: 41598_2023_30892_MOESM3_ESM.xlsx-GSE140829-Unnamed_258
Caption: infection (Fig. 1a and Supplementary 1). Pathway Analysis of upregulated genes showed AGE-RAGE and p5**3**  Supplementary Information 3
Genes (13): ARID4B BANP DAPK3 GTF2F2 KDM4B KLHL18 LRTOMT MAFG NFKB2 R3HDM1 SLC9A8 TOMM7 ZNF668

Column: 41598_2023_30892_MOESM3_ESM.xlsx-GSE140829-Unnamed_259
Caption: infection (Fig. 1a and Supplementary 1). Pathway Analysis of upregulated genes showed AGE-RAGE and p5**3**  Supplementary Information 3
Genes (12): ANKHD1-EIF4EBP3 CHCHD7 GLYR1 NUP37 PEF1 SGTA SLC25A3 SUPT6H TADA3 TMBIM6 TRIP11 ZBTB17

Column: 41598_2023_30892_MOESM3_ESM.xlsx-GSE140829-Unnamed_260
Caption: infection (Fig. 1a and Supplementary 1). Pathway Analysis of upregulated genes showed AGE-RAGE and p5**3**  Supplementary Information 3
Genes (13): ANKRD12 ARID5A BIN3 DHCR7 KRCC1 MGRN1 MRPL4 NAP1L4 NFKB2 SIAH1 TOMM6 YWHAB ZNF174

Column: 41598_2023_30892_MOESM3_ESM.xlsx-GSE140829-Unnamed_261
Caption: infection (Fig. 1a and Supplementary 1). Pathway Analysis of upregulated genes showed AGE-RAGE and p5**3**  Supplementary Information 3
Genes (13): ARID4A BTBD7 CDK2AP2 CDS2 CGRRF1 EEF1AKMT2 EIF4H NGRN PRKCSH RIC8A RTTN SBNO2 TMEM11

Column: 41598_2023_30892_MOESM3_ESM.xlsx-GSE140829-Unnamed_262
Caption: infection (Fig. 1a and Supplementary 1). Pathway Analysis of upregulated genes showed AGE-RAGE and p5**3**  Supplementary Information 3
Genes (13): DAPK3 ELMO2 GATAD1 HNRNPAB KHDC4 MAFG NUCKS1 RNF31 SLC19A1 TRAM1 ZNF646 ZNF655 ZNF668

Column: 41598_2023_30892_MOESM3_ESM.xlsx-GSE140829-Unnamed_263
Caption: infection (Fig. 1a and Supplementary 1). Pathway Analysis of upregulated genes showed AGE-RAGE and p5**3**  Supplementary Information 3
Genes (12): ANKHD1-EIF4EBP3 ANKZF1 ARID4B DDX55 DHCR7 NAGK REPIN1 SLC25A1 ZBTB17 ZMYM1 ZNF143 ZNF644

Column: 41598_2023_30892_MOESM3_ESM.xlsx-GSE140829-Unnamed_264
Caption: infection (Fig. 1a and Supplementary 1). Pathway Analysis of upregulated genes showed AGE-RAGE and p5**3**  Supplementary Information 3
Genes (11): ARNT EIF3H MMUT NFKBIB PRR13 RAD9A RPL41 SLC25A3 TMEM11 TOMM20 TUBG1

Column: 41598_2023_30892_MOESM3_ESM.xlsx-GSE140829-Unnamed_265
Caption: infection (Fig. 1a and Supplementary 1). Pathway Analysis of upregulated genes showed AGE-RAGE and p5**3**  Supplementary Information 3
Genes (12): ACD DHTKD1 FBL LTV1 NAA20 NAGPA RHOA SEMA4C SLC25A11 VPS26B ZNF646 ZNF655

Column: 41598_2023_30892_MOESM3_ESM.xlsx-GSE140829-Unnamed_266
Caption: infection (Fig. 1a and Supplementary 1). Pathway Analysis of upregulated genes showed AGE-RAGE and p5**3**  Supplementary Information 3
Genes (12): ACTB ADRM1 CHCHD7 ELAC2 KIAA0319L NFE2L1 PNKP PPP1R12B RBM12B SEC22C SLC38A12 ST13

Column: 41598_2023_30892_MOESM3_ESM.xlsx-GSE140829-Unnamed_267
Caption: infection (Fig. 1a and Supplementary 1). Pathway Analysis of upregulated genes showed AGE-RAGE and p5**3**  Supplementary Information 3
Genes (12): ALDH2 ASB6 GTF3C1 MGAT4B PPP1R12C RANBP3 REL SDCBP SLC25A3 SNRPD2 YDJC ZNF143

Column: 41598_2023_30892_MOESM3_ESM.xlsx-GSE140829-Unnamed_268
Caption: infection (Fig. 1a and Supplementary 1). Pathway Analysis of upregulated genes showed AGE-RAGE and p5**3**  Supplementary Information 3
Genes (11): ATP6V1H CDC26 CTDP1 FZD2 GTF3C5 NGRN NUP37 PTOV1 RGS14 SNRPA1 TOMM7

Column: 41598_2023_30892_MOESM3_ESM.xlsx-GSE140829-Unnamed_269
Caption: infection (Fig. 1a and Supplementary 1). Pathway Analysis of upregulated genes showed AGE-RAGE and p5**3**  Supplementary Information 3
Genes (11): ANKZF1 ARID4B CYLD NDUFB5 PFN1 POLDIP3 REPIN1 RPL12 RPL4 SMARCC2 ZNF646

Column: 41598_2023_30892_MOESM3_ESM.xlsx-GSE140829-Unnamed_270
Caption: infection (Fig. 1a and Supplementary 1). Pathway Analysis of upregulated genes showed AGE-RAGE and p5**3**  Supplementary Information 3
Genes (11): ACBD3 CSNK1D FHIP1B PRCC RPL30 RPS2 TOMM20 WTAP ZBTB45 ZFPM1 ZNF644

Column: 41598_2023_30892_MOESM3_ESM.xlsx-GSE140829-Unnamed_271
Caption: infection (Fig. 1a and Supplementary 1). Pathway Analysis of upregulated genes showed AGE-RAGE and p5**3**  Supplementary Information 3
Genes (12): DGCR2 DHTKD1 FBL OGG1 POLM PTDSS2 RBBP4 SF3A1 TRIB1 ZBTB40 ZNF174 ZNF623

Column: 41598_2023_30892_MOESM3_ESM.xlsx-GSE140829-Unnamed_272
Caption: infection (Fig. 1a and Supplementary 1). Pathway Analysis of upregulated genes showed AGE-RAGE and p5**3**  Supplementary Information 3
Genes (11): ANGEL2 ASL HSP90AA1 MAEA NDUFA1 POLDIP3 RAB27A RECQL RPL32 SLC68A1 TESK2

Column: 41598_2023_30892_MOESM3_ESM.xlsx-GSE140829-Unnamed_273
Caption: infection (Fig. 1a and Supplementary 1). Pathway Analysis of upregulated genes showed AGE-RAGE and p5**3**  Supplementary Information 3
Genes (11): ARNT BANP JMJD6 NOL11 RAVER1 RPL35 RPS8 SDCBP SEC24C STRN3 TRIM4

Column: 41598_2023_30892_MOESM3_ESM.xlsx-GSE140829-Unnamed_274
Caption: infection (Fig. 1a and Supplementary 1). Pathway Analysis of upregulated genes showed AGE-RAGE and p5**3**  Supplementary Information 3
Genes (12): AKAP11 ANXA6 EIF4A2 ENDOG GTF2F2 MAN2A2 PFN1 PPP1R12B RTTN SMAP1 TMEM50B WTAP

Column: 41598_2023_30892_MOESM3_ESM.xlsx-GSE140829-Unnamed_275
Caption: infection (Fig. 1a and Supplementary 1). Pathway Analysis of upregulated genes showed AGE-RAGE and p5**3**  Supplementary Information 3
Genes (12): DAPK3 DGUOK EIF4A1 GTF3C5 HDGFL2 RNF41 RPS2 SIAH1 SLC4A1AP SPG21 SREBF1 TBCA

Column: 41598_2023_30892_MOESM3_ESM.xlsx-GSE140829-Unnamed_276
Caption: infection (Fig. 1a and Supplementary 1). Pathway Analysis of upregulated genes showed AGE-RAGE and p5**3**  Supplementary Information 3
Genes (11): ANKHD1-EIF4EBP3 EIF4A1 ERF GAA HSPA1L NDUFB5 PTDSS2 RAVER1 TMEM115 TMEM126B TMEM41A

Column: 41598_2023_30892_MOESM3_ESM.xlsx-GSE140829-Unnamed_277
Caption: infection (Fig. 1a and Supplementary 1). Pathway Analysis of upregulated genes showed AGE-RAGE and p5**3**  Supplementary Information 3
Genes (11): AHCYL2 BIN3 GLYR1 LAPTM5 NUAK2 PIP5K1C PRCC RELB SLC38A12 TMEM41B TRAM1

Column: 41598_2023_30892_MOESM3_ESM.xlsx-GSE140829-Unnamed_278
Caption: infection (Fig. 1a and Supplementary 1). Pathway Analysis of upregulated genes showed AGE-RAGE and p5**3**  Supplementary Information 3
Genes (12): ABHD2 ENDOG HSD17B10 MTMR14 MYO9B RPL29 SH3KBP1 TMEM41B TRNAU1AP VPS8 WWP1 ZDHHC6

Column: 41598_2023_30892_MOESM3_ESM.xlsx-GSE140829-Unnamed_279
Caption: infection (Fig. 1a and Supplementary 1). Pathway Analysis of upregulated genes showed AGE-RAGE and p5**3**  Supplementary Information 3
Genes (11): BAZ1A CCNL1 ERP44 FRS2 NKIRAS2 OTUD4 RPL28 SINHCAF ZBTB40 ZDHHC6 ZNF548

Column: 41598_2023_30892_MOESM3_ESM.xlsx-GSE140829-Unnamed_280
Caption: infection (Fig. 1a and Supplementary 1). Pathway Analysis of upregulated genes showed AGE-RAGE and p5**3**  Supplementary Information 3
Genes (11): ATG5 BEST1 CCM2 FAM53B GPR108 KIF13B KIF20B MED24 MTIF3 RIC8A ZFAND3

Column: 41598_2023_30892_MOESM3_ESM.xlsx-GSE140829-Unnamed_281
Caption: infection (Fig. 1a and Supplementary 1). Pathway Analysis of upregulated genes showed AGE-RAGE and p5**3**  Supplementary Information 3
Genes (12): ATP5ME CNOT7 ERGIC1 KIAA0319L LOXL3 MAEA PRMT7 SEC24C STRN3 SUPT4H1 TIPARP TSC22D4

Column: 41598_2023_30892_MOESM3_ESM.xlsx-GSE140829-Unnamed_282
Caption: infection (Fig. 1a and Supplementary 1). Pathway Analysis of upregulated genes showed AGE-RAGE and p5**3**  Supplementary Information 3
Genes (12): ABCF3 CALCOCO1 CAMLG EEF1B2 EIF4A2 GLYR1 LARS1 LIN37 OSGEP TBL2 TFEB ZNF143

Column: 41598_2023_30892_MOESM3_ESM.xlsx-GSE140829-Unnamed_283
Caption: infection (Fig. 1a and Supplementary 1). Pathway Analysis of upregulated genes showed AGE-RAGE and p5**3**  Supplementary Information 3
Genes (12): ABHD2 ARHGAP1 CLASP1 DDX5 EIF4A1 INTS4 LARS1 NUDT21 PRMT3 PTPN23 RHOG RPL41

Column: 41598_2023_30892_MOESM3_ESM.xlsx-GSE140829-Unnamed_284
Caption: infection (Fig. 1a and Supplementary 1). Pathway Analysis of upregulated genes showed AGE-RAGE and p5**3**  Supplementary Information 3
Genes (11): BAZ1A DUS1L GPAA1 KEAP1 NME2 RHOG RWDD1 SLC27A1 TSPAN4 UBE2H ZNF548

Column: 41598_2023_30892_MOESM3_ESM.xlsx-GSE140829-Unnamed_285
Caption: infection (Fig. 1a and Supplementary 1). Pathway Analysis of upregulated genes showed AGE-RAGE and p5**3**  Supplementary Information 3
Genes (12): AATF BTN2A1 CUX1 DSTYK FOS NME2 NRDC SGTA TRAF2 UBE2W ZBED5 ZDHHC3

Column: 41598_2023_30892_MOESM3_ESM.xlsx-GSE140829-Unnamed_286
Caption: infection (Fig. 1a and Supplementary 1). Pathway Analysis of upregulated genes showed AGE-RAGE and p5**3**  Supplementary Information 3
Genes (12): CCNL1 CNPY3 CRBN CTSA DTNBP1 GNB2 GPR108 N4BP2L2 NUCKS1 RBM15B SF3B4 SNRPB2

Column: 41598_2023_30892_MOESM3_ESM.xlsx-GSE140829-Unnamed_287
Caption: infection (Fig. 1a and Supplementary 1). Pathway Analysis of upregulated genes showed AGE-RAGE and p5**3**  Supplementary Information 3
Genes (12): ARID5A ATXN2L CUX1 FKBP15 GPS1 LSM1 NAP1L4 NEMP1 NUDT21 RNF26 SPTLC2 UBE2N

Column: 41598_2023_30892_MOESM3_ESM.xlsx-GSE140829-Unnamed_288
Caption: infection (Fig. 1a and Supplementary 1). Pathway Analysis of upregulated genes showed AGE-RAGE and p5**3**  Supplementary Information 3
Genes (10): CCDC124 CNOT3 DBNL GOLGA1 KCTD2 PINX1 PREB SF3A1 TOMM20 TPST1

Column: 41598_2023_30892_MOESM3_ESM.xlsx-GSE140829-Unnamed_289
Caption: infection (Fig. 1a and Supplementary 1). Pathway Analysis of upregulated genes showed AGE-RAGE and p5**3**  Supplementary Information 3
Genes (11): DHCR7 DHX15 EFTUD2 ELMO2 GET4 KIF20B NRDC SHC1 STK40 ZFPL1 ZNF580

Column: 41598_2023_30892_MOESM3_ESM.xlsx-GSE140829-Unnamed_290
Caption: infection (Fig. 1a and Supplementary 1). Pathway Analysis of upregulated genes showed AGE-RAGE and p5**3**  Supplementary Information 3
Genes (11): ATP5ME ATXN2L CD63 ERP44 FBL HSP90B1 PTOV1 RAD9A RER1 TMEM123 ZNRD2

Column: 41598_2023_30892_MOESM3_ESM.xlsx-GSE140829-Unnamed_291
Caption: infection (Fig. 1a and Supplementary 1). Pathway Analysis of upregulated genes showed AGE-RAGE and p5**3**  Supplementary Information 3
Genes (10): ACBD3 EXOSC4 JMJD6 MKNK1 NHERF1 SNX2 STK40 TM9SF1 TRADD TSC2

Column: 41598_2023_30892_MOESM3_ESM.xlsx-GSE140829-Unnamed_292
Caption: infection (Fig. 1a and Supplementary 1). Pathway Analysis of upregulated genes showed AGE-RAGE and p5**3**  Supplementary Information 3
Genes (11): ARB2A ATP6V1H BRIX1 DUSP19 MAEA ODF2 SCAND1 TRA2B USP32 XRN1 ZBED5

Column: 41598_2023_30892_MOESM3_ESM.xlsx-GSE140829-Unnamed_293
Caption: infection (Fig. 1a and Supplementary 1). Pathway Analysis of upregulated genes showed AGE-RAGE and p5**3**  Supplementary Information 3
Genes (11): CCT7 CTSA ELAC2 NR4A2 OGT QTMAN RNH1 RPS6 SCAND1 TMEM120A TMTC4

Column: 41598_2023_30892_MOESM3_ESM.xlsx-GSE140829-Unnamed_294
Caption: infection (Fig. 1a and Supplementary 1). Pathway Analysis of upregulated genes showed AGE-RAGE and p5**3**  Supplementary Information 3
Genes (11): AKAP8L BCAP31 CCT5 DGUOK GPATCH3 INTS4 SGSH SLC38A12 TRAF2 TTPAL ZNF419

Column: 41598_2023_30892_MOESM3_ESM.xlsx-GSE140829-Unnamed_295
Caption: infection (Fig. 1a and Supplementary 1). Pathway Analysis of upregulated genes showed AGE-RAGE and p5**3**  Supplementary Information 3
Genes (9): AKAP8L ALDH2 CSPP1 PLEKHA1 POLR1H RCOR3 SINHCAF STK11IP YIPF1

Column: 41598_2023_30892_MOESM3_ESM.xlsx-GSE140829-Unnamed_296
Caption: infection (Fig. 1a and Supplementary 1). Pathway Analysis of upregulated genes showed AGE-RAGE and p5**3**  Supplementary Information 3
Genes (11): CCDC124 CYP4V2 GPR108 GTPBP1 PLEKHA1 POLR1H RWDD1 SS18L2 TRAF7 YIPF3 ZNF408

Column: 41598_2023_30892_MOESM3_ESM.xlsx-GSE140829-Unnamed_297
Caption: infection (Fig. 1a and Supplementary 1). Pathway Analysis of upregulated genes showed AGE-RAGE and p5**3**  Supplementary Information 3
Genes (11): ARAP1 H4C8 HMOX2 LRTOMT LSM1 MIA3 RNF31 RPA2 TMBIM6 WTAP YIPF3

Column: 41598_2023_30892_MOESM3_ESM.xlsx-GSE140829-Unnamed_298
Caption: infection (Fig. 1a and Supplementary 1). Pathway Analysis of upregulated genes showed AGE-RAGE and p5**3**  Supplementary Information 3
Genes (11): CHERP CHMP6 DCAF15 HINT3 PEPD PHKG2 RPA2 SGTA TMBIM6 TMUB2 ZNF384

Column: 41598_2023_30892_MOESM3_ESM.xlsx-GSE140829-Unnamed_299
Caption: infection (Fig. 1a and Supplementary 1). Pathway Analysis of upregulated genes showed AGE-RAGE and p5**3**  Supplementary Information 3
Genes (11): CAMLG ELAC2 HNRNPA3 N4BP2L2 NEDD1 NFATC3 PRPS1 RBBP4 SCD SINHCAF TMUB2

Column: 41598_2023_30892_MOESM3_ESM.xlsx-GSE140829-Unnamed_300
Caption: infection (Fig. 1a and Supplementary 1). Pathway Analysis of upregulated genes showed AGE-RAGE and p5**3**  Supplementary Information 3
Genes (10): B4GALT5 DHX15 FKBP1A HNRNPAB IRF2BP2 PBXIP1 PRMT3 RNF26 TARDBP TRAF7

Column: 41598_2023_30892_MOESM3_ESM.xlsx-GSE140829-Unnamed_301
Caption: infection (Fig. 1a and Supplementary 1). Pathway Analysis of upregulated genes showed AGE-RAGE and p5**3**  Supplementary Information 3
Genes (9): ADRM1 DPAGT1 HNRNPC NAGK PHKG2 RBM15B SNRPA1 TSEN34 ZNRD2

Column: 41598_2023_30892_MOESM3_ESM.xlsx-GSE140829-Unnamed_302
Caption: infection (Fig. 1a and Supplementary 1). Pathway Analysis of upregulated genes showed AGE-RAGE and p5**3**  Supplementary Information 3
Genes (9): ARPC1B BANF1 EIF3H HNRNPA3 PNRC2 RBBP4 RGS19 STK40 TRIP11

Column: 41598_2023_30892_MOESM3_ESM.xlsx-GSE140829-Unnamed_303
Caption: infection (Fig. 1a and Supplementary 1). Pathway Analysis of upregulated genes showed AGE-RAGE and p5**3**  Supplementary Information 3
Genes (10): ABCC10 CLASP1 EIF3E EXOSC4 G6PD KLHL18 NAGA PRPF31 SAP130 SNRPB2

Column: 41598_2023_30892_MOESM3_ESM.xlsx-GSE140829-Unnamed_304
Caption: infection (Fig. 1a and Supplementary 1). Pathway Analysis of upregulated genes showed AGE-RAGE and p5**3**  Supplementary Information 3
Genes (10): ADRM1 CMTM3 HNRNPAB KLHL12 NCOR1 NUDT1 RECQL SCAND1 TOMM6 ZGPAT

Column: 41598_2023_30892_MOESM3_ESM.xlsx-GSE140829-Unnamed_305
Caption: infection (Fig. 1a and Supplementary 1). Pathway Analysis of upregulated genes showed AGE-RAGE and p5**3**  Supplementary Information 3
Genes (10): ACTB BAD EFTUD2 GOLGA1 JMJD6 KLHL18 SUPT6H TSPAN13 YIPF3 ZNF341

Column: 41598_2023_30892_MOESM3_ESM.xlsx-GSE140829-Unnamed_306
Caption: infection (Fig. 1a and Supplementary 1). Pathway Analysis of upregulated genes showed AGE-RAGE and p5**3**  Supplementary Information 3
Genes (10): ACTB DTNBP1 GLYCTK PHF12 RPA2 SNRPD2 SUPT6H TMTC4 TSC2 ZFPL1

Column: 41598_2023_30892_MOESM3_ESM.xlsx-GSE140829-Unnamed_307
Caption: infection (Fig. 1a and Supplementary 1). Pathway Analysis of upregulated genes showed AGE-RAGE and p5**3**  Supplementary Information 3
Genes (10): ARID3A CDC26 CLK1 GSS HERC3 KIF3B MRPS18C NUAK2 PHOSPHO2 TARDBP

Column: 41598_2023_30892_MOESM3_ESM.xlsx-GSE140829-Unnamed_308
Caption: infection (Fig. 1a and Supplementary 1). Pathway Analysis of upregulated genes showed AGE-RAGE and p5**3**  Supplementary Information 3
Genes (10): ABRAXAS2 CCDC97 CDR2 DPAGT1 JMJD6 MARK3 NAP1L1 RPL10A SNRPD2 YWHAE

Column: 41598_2023_30892_MOESM3_ESM.xlsx-GSE140829-Unnamed_309
Caption: infection (Fig. 1a and Supplementary 1). Pathway Analysis of upregulated genes showed AGE-RAGE and p5**3**  Supplementary Information 3
Genes (10): ANKZF1 CSNK1D HMGN2 PFN1 RBM25 SS18L2 SUPT6H TALDO1 TBKBP1 YWHAB

Column: 41598_2023_30892_MOESM3_ESM.xlsx-GSE140829-Unnamed_310
Caption: infection (Fig. 1a and Supplementary 1). Pathway Analysis of upregulated genes showed AGE-RAGE and p5**3**  Supplementary Information 3
Genes (10): ACTN4 CAMTA2 CORO7 DGUOK GATAD1 NR4A2 PRR7 SLC39A1 SSBP4 TRIB1

Column: 41598_2023_30892_MOESM3_ESM.xlsx-GSE140829-Unnamed_311
Caption: infection (Fig. 1a and Supplementary 1). Pathway Analysis of upregulated genes showed AGE-RAGE and p5**3**  Supplementary Information 3
Genes (9): BANP CDS2 CEP192 DDX55 NDUFV3 NFKBIB PRKCSH SLC39A3 TRIB1

Column: 41598_2023_30892_MOESM3_ESM.xlsx-GSE140829-Unnamed_312
Caption: infection (Fig. 1a and Supplementary 1). Pathway Analysis of upregulated genes showed AGE-RAGE and p5**3**  Supplementary Information 3
Genes (9): ABCF2 CEP192 GATAD1 IFFO1 MMUT PHF12 PRMT5 STK11IP TLE3

Column: 41598_2023_30892_MOESM3_ESM.xlsx-GSE140829-Unnamed_313
Caption: infection (Fig. 1a and Supplementary 1). Pathway Analysis of upregulated genes showed AGE-RAGE and p5**3**  Supplementary Information 3
Genes (8): AKAP13 DDX55 DOLK NOL11 RHOA SGTA TBC1D2 VRK3

Column: 41598_2023_30892_MOESM3_ESM.xlsx-GSE140829-Unnamed_314
Caption: infection (Fig. 1a and Supplementary 1). Pathway Analysis of upregulated genes showed AGE-RAGE and p5**3**  Supplementary Information 3
Genes (9): AKAP11 ATG4B CLK1 CREB1 HCCS PAK1IP1 PGD RHOQ SCLY

Column: 41598_2023_30892_MOESM3_ESM.xlsx-GSE140829-Unnamed_315
Caption: infection (Fig. 1a and Supplementary 1). Pathway Analysis of upregulated genes showed AGE-RAGE and p5**3**  Supplementary Information 3
Genes (8): ABRAXAS2 CAP1 GBA1 NAA20 NKIRAS2 PRPF31 RBM23 SNRPC

Column: 41598_2023_30892_MOESM3_ESM.xlsx-GSE140829-Unnamed_316
Caption: infection (Fig. 1a and Supplementary 1). Pathway Analysis of upregulated genes showed AGE-RAGE and p5**3**  Supplementary Information 3
Genes (8): ARID4A DCTN2 DDX23 GBA1 GNAI2 SNRPA TAB1 TOMM6

Column: 41598_2023_30892_MOESM3_ESM.xlsx-GSE140829-Unnamed_317
Caption: infection (Fig. 1a and Supplementary 1). Pathway Analysis of upregulated genes showed AGE-RAGE and p5**3**  Supplementary Information 3
Genes (8): ARID4B AURKA GNAI2 NUCKS1 OS9 RAB5C TAF15 YWHAE

Column: 41598_2023_30892_MOESM3_ESM.xlsx-GSE140829-Unnamed_318
Caption: infection (Fig. 1a and Supplementary 1). Pathway Analysis of upregulated genes showed AGE-RAGE and p5**3**  Supplementary Information 3
Genes (7): ARID4B CCDC25 CLN3 MAPK14 MON2 RBM25 TOMM20

Column: 41598_2023_30892_MOESM3_ESM.xlsx-GSE140829-Unnamed_319
Caption: infection (Fig. 1a and Supplementary 1). Pathway Analysis of upregulated genes showed AGE-RAGE and p5**3**  Supplementary Information 3
Genes (8): AMD1 CHCHD7 MYO9B PNPLA1 PRKCSH RBM42 RBM45 TSC2

Column: 41598_2023_30892_MOESM3_ESM.xlsx-GSE140829-Unnamed_320
Caption: infection (Fig. 1a and Supplementary 1). Pathway Analysis of upregulated genes showed AGE-RAGE and p5**3**  Supplementary Information 3
Genes (7): CHD4 COX6B1 HMGCS1 ITCH KCTD2 NUP37 R3HDM1

Column: 41598_2023_30892_MOESM3_ESM.xlsx-GSE140829-Unnamed_321
Caption: infection (Fig. 1a and Supplementary 1). Pathway Analysis of upregulated genes showed AGE-RAGE and p5**3**  Supplementary Information 3
Genes (8): DDX41 DDX5 DPM1 ELMO2 HNRNPA2B1 RBM45 RFC1 RPL4
